Paper: PMC4589791
Source: Rummagene, which extracts columns of genes from supplementary tables. Genes are given as human symbols even where the study used another organism, and not in the table's order.

Column: srep14752.nxml--y_BMI
Caption: TBST for 1 hour at room temperature. The membranes were incubated with specific primary-antibodies (**Table 4**)  List of antibodies for western blots and immunofluorescence stainingZEB1ZEB2PORCNCD36SNAI1DSPCDH1VIMTGFBGAPDHVIM-647CTNNB1SMAD2/3
Genes (20): ZEB2, FABP4, CLDN7, SLC27A2, TWIST2, FN1, VIM, CD36, FABP1, SNAI2, CLDN4, SNAI1, TJP3, MUC1, TWIST1, SLC27A5, CDH2, FABP5, ZEB1, CDH1

Column: srep14752.nxml--y_CD36
Genes (9): SNAI1, CHDH, CD36, VIM, DSP, ZEB1, PORCN, ZEB2, TGFB1

Column: srep14752.nxml--Primer
Genes (7): SNAI1, FOXC2, TWIST1, GAPDH, ZEB2, SNAI2, ZEB1

Column: srep14752.nxml--Antibody
Genes (11): DSP, PORCN, GAPDH, VIM, ZEB2, TGFB1, CD36, CTNNB1, SNAI1, ZEB1, CDH1
